Paper: PMC8070584
Source: Rummagene, which extracts columns of genes from supplementary tables. Genes are given as human symbols even where the study used another organism, and not in the table's order.

Column: cancers-13-01860.nxml--MR
Caption: for the hMSC (Table A3) signature and 42 master regulators for the hNCC signature (**Table A4**)  This table contains the 42 MRs inferred for network 2 with the signature obtained with human Neural Crest Cells. p-values were adjusted with Benjamini & Hochberg—BHPBX3PKNOX2PAX7CEBPBGLI3AFF3ZNF215MYT1RUNX3ARNT2ETV4CREB3L1MYT1LZBTB25MEOX2SNAI2RUNX1NKX2-2MSCETV1MAFMYCHOXB9MEF2CLMO1ETS1MEIS2SOX17BACH2HEY2HIVEP3ARNTL2SMAD9TCF4HOXC11NR0B1ESRRBPRDM1SMAD6NR2F1SALL1TCF7L2
Genes (42): MEOX2, MEF2C, ETV1, SALL1, NR2F1, PAX7, ESRRB, BMAL2, HEY2, HOXB9, SNAI2, GLI3, SMAD6, MEIS2, MYT1, PBX3, MAF, HIVEP3, NR0B1, ZNF215, CEBPB, AFF3, HOXC11, NKX2-2, TCF7L2, MSC, ETV4, RUNX3, LMO1, TCF4, PKNOX2, SOX17, MYC, RUNX1, SMAD9, ETS1, PRDM1, ARNT2, CREB3L1, ZBTB25, MYT1L, BACH2
